Paper: PMC12146695
Gene lists read by software from the paper's tables and supplementary files (Rummagene). Names were converted to human gene symbols, whatever the organism studied; row order is not kept.

Column: pnas.2416114122.sd02.pdf-0-Unnamed_1; pnas.2416114122.sd03.pdf-0-gene_symbol; pnas.2416114122.sd03.pdf-0-ensembl; pnas.2416114122.sd03.pdf-1-gene_symbol; pnas.2416114122.sd03.pdf-1-ensembl; and 14 more
Genes (9): CXXC1, IRF3, PLAG1, PPARG, TFAP2A, TFAP2C, ZNF100, ZNF23, ZNF524

Column: pnas.2416114122.sd02.pdf-1-Unnamed_1
Genes (9): EGR1, ESR1, IRF9, TBX19, TIGD1, ZNF429, ZNF594, ZNF662, ZSCAN22

Column: pnas.2416114122.sd02.pdf-2-Unnamed_1
Genes (7): CDX1, EGR2, EGR4, SOX12, ZNF548, ZNF584, ZNF684
